Gene lists read by software from the paper's tables and supplementary files (Rummagene). Names were converted to human gene symbols, whatever the organism studied; row order is not kept.

Genes (98): ABL1, ALK, AR, ARID1A, ARID1B, ARID2, ASXL1, ATM, ATR, ATRX, BCL6, BCOR, BRAF, BRCA2, BRIP1, CARD11, CDK6, CIC, CREBBP, CSF1R, DDR2, DNMT1, EPHA3, EPHA5, EPHA7, EPHB1, ERBB3, ERRFI1, FANCA, FAT1, FGF3, FGFR1, FLT3, FLT4, GATA2, HGF, IDH1, IKZF1, IL7R, INHBA, INPP4A, JAK2, KDM5C, KMT2A, KMT2B, KMT2C, KMT2D, LATS1, MAX, MED12, MET, MGA, MRE11, MSH2, MSH6, MST1, MST1R, MTOR, MYCL, NBN, NCOA3, NOTCH2, NOTCH3, NOTCH4, NTRK3, NUP93, PAK5, PARP1, PGR, PIK3C2G, PIK3C3, PNRC1, POLE, PPM1D, PPP2R1A, PRDM1, PRDM14, PTCH1, PTPRD, PTPRT, RAD50, RET, RNF43, ROS1, SETD2, SMARCD1, SMO, SPEN, SRC, STAT3, STAT5B, TENT5C, TERT, TET1, TET2, VEGFA, VHL, ZFHX3
Column: 13073_2022_1024_MOESM1_ESM.xlsx-Table_S5-Table_S5_Frequency_of_nonzero_coefficients_for_98_prognostic_genes_in_1000_LASSO_analyses
Caption: The predictive model was first constructed based on the training cohort, which consisted of **1**  Additional file 1: Table S1. The clinical data for each sample used in the training cohort. Table S2. The clinical data for each sample used in the validation cohort. Table S3. The clinical data for each sample used in the TCGA cohort. Table S4. Twenty-nine immune signatures were used to assess immune status. Table S5. Frequency of nonzero coefficients for 98 prognostic genes in 1000 LASSO analyses. Table S6. Gene sets enriched in the low-risk group. Table S7. Gene sets enriched in the high-risk group. Table S8. Functional enrichment analysis of 310 genes specifically amplified in the high-risk group. Table S9. Functional enrichment analysis of 1,218 genes specifically amplified in the low-risk group

Paper: PMC8867854
